Source: Rummagene, which extracts columns of genes from supplementary tables. Genes are given as human symbols even where the study used another organism, and not in the table's order.

Genes (401): A2M, ABI3BP, ACLY, ACOT1, ACTG1, ACTN1, ACTN4, ACTR3, ADH1B, ADIPOQ, AEBP1, AFP, AHNAK, AHSG, AKAP12, AKR1A1, AKR1B15, AKR1C1, ALB, ALDOA, ALDOC, ANPEP, ANXA1, ANXA2, ANXA5, ANXA6, AP2A2, APOD, APOE, ARHGDIA, ARPC2, ARPC3, ARPC4, ASS1, B2M, BASP1, BGN, C1R, C1S, C3, C7, CALM2, CALR, CALU, CAPN2, CAPZB, CAT, CAV1, CAVIN1, CCDC80, CD109, CD248, CD63, CFD, CFH, CFL1, CLEC11A, CLEC3B, CLSTN1, CLTC, CLU, COL12A1, COL18A1, COL1A1, COL1A2, COL2A1, COL3A1, COL4A1, COL4A2, COL5A1, COL5A2, COL5A3, COL6A1, COL6A2, COL6A3, COL8A1, COMP, COTL1, CRLF1, CSF1, CST3, CTHRC1, CTSB, CTSC, CTSD, CTSL, CTSZ, CTTN, CUTA, CYB5A, CYCS, DBI, DCD, DCN, DDAH1, DDB1, DNASE2, DPP3, DPT, DPYSL2, ECM1, EEF1A1, EEF1B2, EEF1G, EEF2, EFEMP1, EIF2S1, EIF4A1, EIF5A, EMILIN1, ENO1, EPHA5, FABP4, FABP5, FASN, FAU, FBLN1, FBLN2, FBLN5, FBN1, FBN2, FDPS, FKBP10, FKBP1A, FKBP9, FLNA, FLNB, FLNC, FMOD, FN1, FSTL1, FTH1, FTL, GANAB, GAPDH, GAS6, GBE1, GDI2, GNS, GPC1, GPD1, GPI, GPNMB, GPX3, GSN, GSR, GSTO1, GSTP1, H2AZ2, H4C9, HDGF, HEXA, HMCN1, HNRNPA2B1, HNRNPAB, HNRNPD, HSP90AA1, HSP90AB1, HSP90B1, HSPA1B, HSPA1L, HSPA5, HSPA6, HSPA8, HSPB1, HSPB6, HSPG2, HTRA1, IDH1, IGFBP4, IGFBP5, IGFBP6, IGFBP7, IPO5, ISLR, ITIH2, ITIH4, ITIH5, KMT2C, KRT1, KRT10, KRT13, KRT14, KRT16, KRT2, KRT5, KRT6A, KRT6B, KRT9, LAMA2, LAMA4, LAMB1, LAMB2, LAMC1, LAMP1, LAP3, LASP1, LDHA, LDHB, LGALS1, LGALS3, LGALS3BP, LMNA, LRP1, LRP2, LTBP2, LTF, LUM, MAN1A1, MAP4, MARCKS, MASP1, MAT2A, MDH1, MDH2, ME1, MFGE8, MGP, MMP2, MSN, MVP, MXRA5, MYDGF, MYH9, MYL12A, MYL6, NACA, NID1, NID2, NME1, NPEPPS, NPM1, NQO2, NUCB1, NUCB2, NUCLEOLIN, OLFML3, P3H1, P4HA1, P4HB, PARK7, PATJ, PCOLCE, PCOLCE2, PDGFD, PDIA3, PDIA4, PDIA6, PEBP1, PEPD, PFN1, PGAM1, PGD, PGK1, PGLS, PGM1, PIK3IP1, PKM, PLBD2, PLEC, PLIN4, PLOD1, PLS3, PLTP, PPIA, PPIB, PPIC, PRDX1, PRDX2, PRDX4, PRDX5, PRDX6, PRKCSH, PROCR, PROS1, PRSS1, PSAP, PSAT1, PSMA1, PSMA2, PSMA3, PSMA4, PSMA5, PSMA6, PSMA7, PSMB1, PSMB3, PSMB4, PSMB5, PSMB6, PSMB7, PSMD12, PTGDS, PTK7, PTMA, PTMS, PTPRG, PTX3, PXDN, QSOX1, RACK1, RAD23B, RAP1A, RARRES2, RCN1, RCN3, RDX, RPL10A, RPL12, RPL13, RPL17, RPL18, RPL27, RPL3, RPL35A, RPL6, RPL7, RPLP0, RPLP2, RPS11, RPS14, RPS16, RPS19, RPS20, RPS3, RPS3A, RPS4X, RPS6, RPS9, RPSA, RTN4, S100A10, S100A11, S100A13, S100A4, S100A6, SDCBP, SDF4, SEC23A, SELENBP1, SERPINE1, SERPINE2, SERPINF1, SERPING1, SERPINH1, SH3BGRL3, SMOC1, SNRPD3, SOD1, SOD2, SOD3, SPARC, SPOCK1, SPON1, SPON2, SPTAN1, SPTBN1, SRPX, SVEP1, TAGLN2, TALDO1, TF, TGFBI, THBS1, THBS2, THY1, TIMP1, TIMP2, TKT, TNC, TPD52L2, TPI1, TPM1, TPM2, TPM3, TPM4, TUBA1C, TUBB, TXN, TXNDC12, TXNDC17, TXNDC5, TXNRD1, UBB, UCHL1, UGDH, UGP2, VASN, VCAN, VCL, VCP, VIM, YIPF3, YWHAB, YWHAE, YWHAG, YWHAQ, YWHAZ, ZNF496, ZNF614, ZYX
Column: pr100521c_si_002.xls-Sheet5-Supplementary_Table_2_Comparison_with_previous_proteomics_reports; pr100521c_si_001.xls-Sheet1-Supplementary_Table_1_iTRAQ-based_quantitation_of_proteins_in_the_secretome_during_adipogenesis
Caption: pr100521c_si_002.xls

Genes (170): ACE, ACE2, ADAM17, ADIPOQ, AGRP, AGT, ANGPT1, ANGPT2, ANGPTL1, ANGPTL2, ANGPTL3, ANGPTL4, ANGPTL7, APLNR, APOB, APOE, AXL, BDNF, BGLAP, BMP15, BMP2, BMP3, BMP4, BMP5, BMP6, BMP7, BMP8B, BMPR1B, BMPR2, BRD2, CARTPT, CCL16, CCL18, CCL2, CCL23, CCL25, CCL3, CCL5, CCL7, CD36, CFD, CLU, CNTF, CRP, CSF1, CST3, CXCL1, CXCL12, CXCL2, CXCL5, CXCL8, DLK1, EDA2R, EDN1, EGF, EGFR, EREG, F3, FABP4, FAM3B, FAS, FGF2, FGF6, GCG, GDF10, GH1, GHRL, GPR39, GPX1, GPX3, HCRT, HGF, HTRA2, IAPP, ICAM1, IFNG, IGF1, IGF1R, IGF2, IGFBP1, IGFBP2, IGFBP3, IL10, IL11, IL12A, IL1A, IL1B, IL1R1, IL1RN, IL25, IL33R, IL6, IL6R, INS, INSL3, INSR, INSRR, LEP, LEPR, LGALS1, LHB, LIF, LOX, MEGF10, MIF, MMP11, MMP19, MMP2, MMP9, MST1, MSTN, NAIP, NAMPT, NEUROD1, NGFR, NPY, OSM, PDGFA, PDGFB, PDGFC, PDGFD, PHB1, PHLDA1, PLIN2, POMC, PPARG, PRKAA1, PRL, PTX3, PYY, RBP4, RETN, RETNLB, S100A10, SAA1, SDC3, SELE, SEMA3A, SERPINA12, SERPINF1, SLC2A1, SLC2A2, SLC2A3, SLC2A5, SPAG8, SPARC, TGFA, TGFB1, THBS1, THBS2, THBS4, TIMP1, TIMP2, TIMP3, TIMP4, TLR2, TLR4, TNF, TNFAIP6, TNFRSF11B, TNFRSF18, TNFRSF1A, TNFRSF1B, TNFRSF9, TNFSF18, TYRO3, VCAM1, VEGFA, XCL1, ZGLP1
Column: pr100521c_si_003.xls-Sheet1-Unnamed_1
Caption: pr100521c_si_003.xls

Genes (22): AHSG, ANPEP, APOD, COL5A3, CRLF1, CTHRC1, DCD, DCN, FBN2, GPC1, HDGF, HMCN1, ITIH2, ITIH4, LAMA2, LGALS3, MASP1, PCOLCE2, PRSS1, SMOC1, SPOCK1, TXNRD1
Column: pr100521c.nxml--gene_symbol
Caption: of a signal peptide located at the N-termini of proteins. Of the 420 proteins, **1**  Subset of Novel Proteins Identified in the Secretome during Human Adipogenesisday 0/day 12DCNSPOCK1HMCN1APODCOL5A3CTHRC1LAMA2CRLF1PRSS1MASP1FBN2SMOC1DCDHDGFGPC1TXNRD1ITIH2ANPEPLGALS3ITIH4AHSGPCOLCE2

Paper: PMC2948433
